Gene lists read by software from the paper's tables and supplementary files (Rummagene). Names were converted to human gene symbols, whatever the organism studied; row order is not kept.

Genes (20): MTOR EPB41L5 RPS12 EDEM2 LGALS1 RPP25 CYP20A1 ASPH IFRD1 BRD3 KPNB1 MKKS HSD17B4 CLDN15 ARF1 ZNF708 SFTPA1 TRAPPC2 TRIM39 SERBP1
Column: v1.xml-Table_5-Unnamed_2

Paper: PMC3943430
